Paper: PMC8641245
Source: Rummagene, which extracts columns of genes from supplementary tables. Genes are given as human symbols even where the study used another organism, and not in the table's order.

Column: 12859_2021_4498_MOESM3_ESM.xlsx-miR-17-92_family_targets-Unnamed_1
Caption: respectively in each K562 single-cell for each run of bootstrapping. As shown in Fig. **3**  Additional file 3. Conserved and rewired targets associated with miR-17/92 family
Genes (597): ELK4, GOLGA8A, IPO5, ADO, CCNE2, AIDA, QSER1, PRPF40A, UGP2, TGIF1, ANKRD34A, C2orf69, KCNJ2, POLK, RNF141, KLHL15, PAIP1, PLEKHA1, DNMT3A, TTBK2, TMEM151B, XPR1, MIA3, CREB3L2, BLTP1, EIF5B, ELOA, MTDH, GLUL, HIPK3, CALN1, PIP4K2C, BMPR1A, NOL4L, ADAM10, ENTPD5, CHD5, PCDH1, GOLGA7, NAA15, ZFHX3, TRIM33, PAX9, TOB2, ZXDA, RNF166, RNF157, NFIC, CDC42EP2, ABHD13, ZIC5, DUSP10, SRPRA, MAN2A1, ABL2, SLC9A1, RAB3B, SYNJ1, ATOSA, NAA50, PIK3CA, SERTAD3, SNX30, ASTN1, CREB1, AP1AR, SLC7A11, RBFOX2, PPCS, DPY30, CNOT2, ANO8, ARRDC4, TEX2, NSD3, RPS6KA4, FHL2, WASF3, AFF1, EZH2, RGS9BP, RNF10, PDCD6IP, MBNL3, SUN1, MEF2D, ACOX1, TMEM143, STRN, EVI5, GNS, PRKAR1B, NSF, MYLIP, ITGA5, ADAM19, CDC42, KBTBD8, DGKH, UBR1, KCNJ6, LONRF3, MYLK, SETD5, MTHFD2, MTMR9, HDIP1, DAG1, PDE3B, S1PR1, NUCKS1, TTC28, DSC2, FNIP2, NKX3-2, H3-3B, ACTR3, FMR1, STYX, PDE8A, SKI, LPP, USF2, PPP6C, SLC12A2, ZFP91, YPEL2, IMPA2, RAP1B, WDR81, ARL5B, FCHO2, PPM1H, EIF4G2, ATXN1L, KAT2B, GOLGA4, JCAD, USP28, REXO1, DTX2, NCOA1, C21orf91, NLK, NIPBL, ZNF148, NF2, KIFBP, DYRK2, TRAM2, TMF1, AGGF1, ZFHX4, KIF1B, RSBN1, GPR158, KIF3B, NCF1, AFF4, BACH1, N4BP2, BAK1, SNAI1, INSIG1, CLK3, IDH1, HERC2, IKZF4, RNF4, NUFIP2, THBS2, RFX3, CHCHD10, TOP1, TWF1, GAS2L3, VPS54, NFIA, RNF38, PAFAH1B1, ZNF496, POU3F2, SYNM, PANK3, KMT5B, ATL3, P3H3, TENT4A, GPATCH8, MMD, TFDP2, PRRC2B, E2F3, AZIN1, CLEC16A, OTUD3, CD2AP, GXYLT1, ATP11A, RGMB, KDM2A, CENPP, NECAP1, ARHGEF10, BCAT2, AHCYL1, RBPJ, TMEM50B, XRN1, FXR1, GRHL1, C5orf24, SLC39A6, CUL3, GIT2, TBC1D19, CCDC186, MITF, SYTL4, FBXO33, GLYR1, FKBP1A, DNAJC30, MAP2K4, CNNM4, USP13, CCDC71L, RBL2, GATA2, JARID2, SRPK2, MRPS25, YPEL4, STX7, PIKFYVE, NPC1, ZEB2, GCLM, RORA, RAD21, ATXN3, DIP2C, ITGA6, IRS2, SIK2, UBE2Z, ARK2N, BMP2, CHMP7, MBD2, UBE2G1, HNRNPU, ATP7A, RPS6KB1, SGPP1, FHL3, CPEB1, FBXO28, MOCS2, ELOVL6, TNRC6B, RPL15, SBNO1, ITPR1, NACC2, ARPC2, GIGYF2, JADE2, ATP6V1B2, PRUNE2, PDXDC1, SEL1L3, GLCE, PWWP2A, ANKRD13C, TCHP, C6orf62, MOAP1, MOB4, SATB2, ADCY9, LCOR, NOMO1, NBEAL1, LRRC8B, TEAD1, MAT2B, SSBP2, POFUT4, ARRDC3, ERGIC2, BCL2L11, SETD1B, CCNJ, DUSP1, MED29, ATXN7, PHLDA3, OXSR1, FRYL, IBTK, TOB1, NFIX, AIFM1, SLC25A34, SSBP3, TLN2, NUTF2, BAZ2A, SLC25A16, PGAM1, TRAF3, PEAK1, DLG5, STAG2, PDHB, ATP2B4, DBT, CCT6A, G3BP2, SCN8A, STRN3, RAP1A, EIF5A2, NF1, ZBTB20, ZFYVE21, MS4A2, SNAPC1, MAP4K2, FNDC3B, CASKIN1, SPRYD4, IQGAP2, EPC2, ITGAV, SACK1F, CCNC, FRS2, NOL7, MCC, MOSMO, PLEKHB2, FAM117B, FKBP14, CLIP4, DCP1A, ARFGEF1, HYCC2, CHRM2, NEDD4L, KLHL18, MAP1B, CASK, TGFB1I1, BRMS1L, CLGN, LRRC20, NFIB, TRAK2, CBFA2T3, SLX4, FAM133B, MAPK8, PHF3, RAB23, DAAM1, PAPOLA, PDS5B, OAZ3, NRAS, SETD7, TENT5A, AARS1, NUDCD3, ZDHHC5, DENND4B, PCGF3, RBPMS2, SOCS6, KIF5B, EFR3A, HAND2, SMG1, ZNF25, YWHAZ, KLHDC10, SLC38A2, AKAP13, DDHD2, USP31, SERTAD2, CD69, PIK3R3, SLC25A32, PIK3CB, WDR37, CENPF, DNAJC27, ARMC1, NPTN, SLC9A2, SNN, EXOC5, TRIP12, SLC37A1, TNPO1, CSMD1, NUP43, COPS2, KPNA5, UBXN4, DMXL1, FBXW7, FAM135A, HERPUD2, SEC31B, VPS13B, TMCC1, JOSD1, OTUD4, TGM5, PCMTD1, AURKA, NFYB, WIPF3, SLC2A14, RRN3, INAFM1, DCAF8, TSC1, CDC27, LMO2, ERBIN, AIFM2, SAR1B, SNX2, KAT7, MYH9, PTPRJ, MBOAT2, TPCN1, CIC, RFX7, TTC14, COG1, LMBR1L, RAD51D, PPP1R12C, FOXP1, TMEM200B, GABRA3, DCAF6, ZNF512B, VPS4B, EPGN, CERK, ZNF451, DDX3X, SREK1IP1, BAZ2B, B4GALT6, RAG1, ZDHHC3, HERC3, CSGALNACT1, PTAR1, GATAD2B, SPHK2, TTPAL, EPG5, ADGRB3, FNBP4, SGK3, CDK16, H3-5, ZFPM2, EBAG9, POFUT2, FAM76B, SNX13, ATRX, PDZD8, CYP2U1, MLLT10, UPF2, FAR1, SYT2, DENND4C, ZBTB8A, PLD1, PIP5K1C, CEP350, CASD1, WFS1, ENTPD4, BSDC1, CDKN1C, ASXL2, FOXN2, RASSF3, ZC2HC1A, PTEN, TMEM87A, BMP2K, MTF2, ANK3, VCL, ARF1, CAND1, RAB30, GNAQ, BTG2, ARFGEF2, ING2, RBM27, SMAD6, DNAAF9, CPEB4, TMED5, MIER3, RABGAP1L, PEX3, ITPRID2, PNISR, TRPV6, STAU2, FOXG1, SOSTDC1, MYO18A, GRAMD4, POPDC1, SLC2A3, PSMD14, SGCB, MPP1, EDA2R, RBM47, HNRNPA0, YIPF4, LRRFIP2, GOLGA8B, CDS1, FUBP1, CFL2, CEP41, ATG14, MORC3, MTF1, PPP1R12A, DUSP5, TENT2, CHD9, PPIP5K2, PRKAR2B, TMEM184B, REV3L, TENT4B, NFATC2IP, NRF1, RAB14, TBC1D8, REST, ABI2, CELF2, PRDM15, TOR1AIP2, FOXP4, RAB8B, TBL1XR1, AKAP10, NFAT5, ARPP19, RNF11, GPR180, TULP4, ANKIB1, ZNF703, JMY, DCAF10, SLC30A7, TAF1, DOCK9, GOLGA1, PPARGC1B, STX17, ASPH, METAP1, WASL, SFMBT2, EIF1, RANBP9, MYCBP2, APPL1, NOMO2, CTNNBIP1, CNEP1R1

Column: 12859_2021_4498_MOESM3_ESM.xlsx-miR-17-92_family_targets-Unnamed_4
Caption: respectively in each K562 single-cell for each run of bootstrapping. As shown in Fig. **3**  Additional file 3. Conserved and rewired targets associated with miR-17/92 family
Genes (1556): TIA1, PPP2CA, MICAL3, SPATS2L, TSR1, SNX16, CPEB4, RPAP3, HPS5, ANKRD28, CHRM2, METAP1, SKIL, MFN2, RAP1A, PURB, DNAJB1, MEX3D, ANKRD17, MTMR6, OTUD1, C2orf42, CNNM3, HCN2, EXPH5, BCR, CAND1, FBXL5, ST8SIA4, EPAS1, CENPO, LRRC40, KLHL2, POU3F2, RNF44, OSTM1, JAZF1, IRF1, ARFGEF1, SS18L1, FRMD4B, RAB11FIP4, TET3, TBC1D12, MAP3K1, PPP1R15B, NKAPD1, KLF9, NKIRAS1, ZNF74, CCND2, KIF1B, ATRX, ZDHHC2, ZDHHC8, UGDH, DBN1, VANGL1, SUMF1, NPM1, IGSF3, PXK, GALNT10, SLC35D1, ITCH, RPRD2, ARFIP1, CCDC6, FICD, KATNAL1, SERINC3, URGCP, MYO5A, STYX, KIF13B, PPP2R5A, PSEN1, BECN1, PANK3, HECTD2, BTBD10, B3GALNT2, DNAJB9, RAB2B, ZNF654, RUNX1, SPRYD3, IL1R1, NRARP, FOXK2, ZFYVE16, CDCA7, B4GALT5, TNFAIP3, MLLT10, FAM199X, CERS6, SLC39A9, KLF10, CENPQ, SPATA2, ATG14, PPTC7, RGS17, POU2F1, ARHGEF18, HOMER1, SOS1, ACSL4, USP31, DNAL1, YOD1, LMBR1, PDPR, VPS26A, MACIR, ABCB7, IKZF1, ARL8A, PRC1, DNAJB14, PPP1R21, EEA1, SUN1, MAGOHB, YY1, SIX1, ARHGEF7, RHOB, XRN1, CAMSAP1, ITSN1, HCFC2, DCBLD2, CRY2, PCOLCE2, ZNF800, AP2B1, INO80, MIPOL1, SHCBP1, SBF2, KIAA0513, SFXN5, ELK3, AGPAT5, VGLL4, CCDC88A, RAB18, XRRA1, CDC23, TAOK1, ARID4A, BCL3, INO80D, FAM117B, CPLX1, PLAG1, RAB11FIP5, TNKS, SPART, PITPNA, GBF1, FAM234A, PDS5A, UBFD1, SCN1B, RAB21, ATG2B, C2orf69, OTUD7B, RNF4, KAT2B, PKD1, BTF3L4, DDX3X, NIN, S100PBP, RAB5B, ATXN1L, DGKQ, HDAC7, PER1, BNIP3L, LONRF1, GABBR2, MTMR12, PTK2B, RABGAP1, PIK3C2A, FOXJ2, FAM3C, COX20, CPEB1, AAK1, MON2, VPS13A, CRCP, RAB23, NIBAN2, GOSR1, PPP6R1, NSD3, NANOS1, UBE2D2, UBE2B, ZBTB4, CDC73, RPA2, UNC93B1, HAPSTR1, ACADSB, ELMOD2, BCL2L11, NUDT13, DCP2, CUL3, PHF20, GPR63, EGF, POFUT1, ABCD3, KIF13A, NKPD1, YTHDF2, ARID1A, PLEKHO2, SLC11A1, MYO5B, DUSP8, ALG2, FEM1C, ST6GALNAC6, DSTYK, SLC6A6, LLGL2, SLC2A13, RPP14, MAGI2, ARHGAP5, MED6, RABEP1, ANKRD9, CLTC, DUSP7, ERC1, MOSPD2, ROBO2, RAB12, NFIB, UBE2A, PHTF2, MTMR3, TCF4, DCUN1D1, MICAL2, ATG4D, HNRNPD, CSNK2A1, CCNL1, LBH, ADAM9, STK11IP, TBC1D25, ZNRF3, PPP1R3B, KAZN, MAP1B, FBXO31, PLCL1, ERBB3, PURA, ZC3H12C, MTERF4, FBXO21, GXYLT1, HDAC4, AKTIP, DUT, IMPDH1, NGDN, GPBP1, C21orf91, KDM6B, BRWD3, EGLN1, STK35, CTDSPL2, SNTB2, GET3, STK39, PHF6, MPRIP, TRIM8, FUT4, MYBL1, NEK9, AKAP11, MLEC, HNRNPU, SEMA7A, PTGES3, BMP7, FAAP24, PPP2R2A, RASA1, GOLGA8F, NUDCD3, CTSA, RAB11FIP1, RSBN1, MBTPS1, RNF2, RXRA, ARHGEF11, ARRDC4, NAA30, KIF23, CNOT12, LAPTM4A, ADIPOR2, STX12, GDF11, TAL1, GINS1, PARD6B, ANGPTL2, IP6K1, TET2, DNAJC16, SEC61A1, LMTK1, SLC6A8, SLC22A23, TMX3, TIPARP, FOSL2, RAB4A, BLCAP, PTP4A1, TMEM25, MMGT1, MTMR10, CS, SESN3, UBL3, NEDD4L, RAP2B, CNOT2, PPP1R12A, RBFOX2, MAP4K3, UBN1, SGTB, APPL1, MEF2A, SLAIN2, MSMO1, YIPF5, CHD2, BID, PGK1, AFF1, DNMT3A, TGFBRAP1, HMGB3, ATP11A, VTI1A, RNF111, HNRNPUL2, GNA11, CFL2, KICS2, POLR3G, RGL1, RHOC, NME7, ELOA, RBBP8, FGD1, ARHGAP1, ATG2A, PIGH, CAMSAP2, SLF2, RNF38, IQSEC1, CHD9, EGLN3, MAPRE3, ZMYND11, GPRC5A, MAP3K2, ELK4, TPCN1, GRAMD1B, USP37, PHF14, EIF4E3, DNAJC15, AK3, FRS2, CCNA2, DAG1, NFIA, AKAP1, SOCS3, NALF1, THRB, SOCS7, ATXN7L1, PKN2, MOSMO, RAD51D, ARPP19, ACP1, MYNN, TOM1L2, LLPH, DAZAP2, SAR1A, GABARAPL1, IGF1, ZNF367, COQ2, NUFIP2, ADSS2, TRIM44, CDKN1A, TUSC2, ORAI1, SERTAD2, ELL2, LAMTOR1, ZNFX1, KLF11, SLC38A1, LRP8, KIF3B, CAPRIN1, WAC, TMEM250, EZH1, MBD6, GGCX, UPF3A, PCLAF, PRR14L, STRBP, SLC39A6, ABI1, E2F3, TTC7A, SPHK2, PPP2R5E, HSPBAP1, PGP, CD84, ADGRD1, CAST, EIF4E, ADAMTSL1, HDLBP, CREB1, BAG2, BRWD1, USP32, ATAD2, EPHB4, CSE1L, EGFLAM, KRAS, WDFY2, OCRL, ZNRF2, PIP4K2C, RYBP, OSBPL6, HMBOX1, NCOR1, JAK1, CCDC126, MECP2, FRMD4A, PEA15, ZDHHC9, SECISBP2L, MTSS2, ACIN1, YES1, MGLL, KDM2A, WWC2, MDM4, LIN9, VASP, SENP5, KLHL17, RASA2, STIMATE, VCPIP1, SYAP1, DHX40, DMXL2, BRMS1L, SLC9A1, MRPL17, EXOC5, TARS1, GLTP, HECA, SACK1D, CAB39, FBXO28, SLC17A7, PURG, RUBCN, DDA1, MAPK1IP1L, USP33, RASSF3, ARFGEF2, PDLIM5, R3HDM2, PRKAA1, GAN, RAB10, TNRC6B, VMP1, UNKL, PTBP1, FNDC3A, BMP2K, MARK2, ZNF711, ANKFY1, IPO9, RPS24, FSD1L, NIBAN1, REV3L, TAOK3, HECTD3, MBNL3, CLDN11, SMOC2, LIN52, EPN2, SLC46A3, PIKFYVE, CHIC1, ZBTB37, PGM2L1, ACSF2, TNIP1, CXCL8, UXS1, COQ6, SLC6A9, DLX1, CLIP1, BTAF1, WBP4, ETV1, PIK3R1, UTP25, KMT5B, AHNAK, PTPRK, ARHGAP35, LSM12, ATF2, ALG3, CPPED1, GAPVD1, SLC9A6, DYNLL2, CSF1, WDR1, BAHD1, VPS4B, PREX1, PPARGC1B, NANP, NAPB, ZNF236, CIC, GLIS2, GRAMD2B, TRAPPC10, RNF216, PPP6R3, NKRF, PAX6, FBXO10, LNPEP, GULP1, TMEM127, RPS6KA4, ZBTB20, SQSTM1, NAGK, PTGFRN, PLS1, POLQ, SKI, RSRC2, SLC2A1, ZBTB10, CNOT6L, FYCO1, TGM2, MIDN, PCDH10, SINHCAF, MASTL, STX6, PAFAH2, ZNF2, ANKRD12, MAP7, SLC25A44, DICER1, SLC48A1, DHX33, ZBTB33, FOXJ3, CDCA3, PROX1, UBE2D3, MIER3, KIF5A, MECOM, PAF1, SIK3, RCOR1, BCL7A, DENND1A, FLNC, FASTK, DNAJC27, KCNC4, PTGR3, RBL2, URI1, DLC1, WDR37, MAML1, TMCC3, KLF6, TMEM167A, POC1B-GALNT4, SSH1, STEEP1, WDR26, WWP1, STK11, SEC61A2, MKLN1, C6orf62, CDK19, TP53INP2, GOLGA1, COX15, DENND5B, MCL1, PFKFB3, PPP6R2, CRK, SOCS6, KLHL20, ARHGAP11A, TENT5A, USP46, UBXN2A, EIF5B, TNRC6C, TM9SF3, MTURN, CC2D1A, MAP3K5, SLC49A4, PHIP, SACS, KLF13, WRNIP1, KLHL28, TRIM32, RAB22A, SCML2, PTEN, LCLAT1, UBAP2L, PNRC1, RNF167, RNF130, EPG5, ANKH, YPEL1, HIP1, ACTN1, MAP2K3, IVNS1ABP, UBE2W, PRR16, ZNF148, TXNIP, MTF2, HOXB8, SOBP, MYLIP, EIF4H, E2F8, INSIG2, KPNA3, SH3BP5, IPO7, NRBP1, KLF7, IREB2, SMAD5, MYO1D, GIT2, DDX6, TRIP10, LIN28B, ZFYVE9, CNN1, TLCD5, RNF13, USP12, EDARADD, SMG1, ZDHHC18, PHF13, TMEM123, NCALD, ABL2, C5orf24, DORIP1, TBC1D17, C3orf38, SAMTOR, RUFY2, RETREG3, ZEB2, PI4KA, SPRED2, SIRT7, DCUN1D3, TRIM23, ORMDL3, NAPEPLD, TXLNA, CELF1, HNRNPUL1, TNFRSF21, ARHGEF12, RAB8B, SLC24A2, RB1CC1, LPGAT1, JADE1, RNF217, XYLT1, PTPRJ, GJA1, ITPRIPL2, TBC1D20, ARHGEF17, SAMD8, ANKIB1, KLHL8, HNRNPF, TOGARAM1, NF1, ZNF618, CAPRIN2, RAPGEF5, ABI2, GIGYF1, RACGAP1, TMUB2, MBNL2, PRRG1, FGF5, ABHD5, EIF4A2, AMMECR1L, SLK, PLXNA1, PRKX, TAF4, VSIG10L, UNC79, ZMAT3, ZBTB44, ZNF609, M6PR, SRPK2, SOX5, TMBIM6, TRAPPC14, ETNK1, ENTPD4, PPIG, HABP4, TOLLIP, PCNP, AKAP9, LDLRAP1, SIN3B, BCL6, NBEAL1, SMARCD2, NDFIP2, CCDC50, ZBTB9, SLC12A5, MBD2, PSMB5, HMGCS1, ZDHHC7, ERI1, MGAT5, SETD7, GRSF1, DIP2A, C6orf120, STK17B, COX7A2L, HS2ST1, TBC1D2, RELCH, HEY2, MED17, VPS35, MAPK8, FAM117A, MKRN1, QKI, LRCH1, WDR20, EPC2, GNPTG, USP28, ARHGAP12, GLCCI1, AIDA, TMCC1, ZFP91, RAPGEF2, SIRT5, TNFAIP1, MAST3, PAFAH1B2, GATAD2B, MARK4, TRIM37, STAM2, LVRN, CRAMP1, ANKRD13C, RAD23B, STAT3, PHAX, ZNF827, USP3, POU6F1, ZBTB11, EFR3A, PIK3CB, PAFAH1B1, MED26, RBBP7, CPEB3, ELOVL5, LDAF1, CLOCK, ZNF512B, G3BP2, TRIM33, NUP54, ACAP2, ZBTB43, FCHO2, LONRF3, CREBL2, CLIP4, PIP4K2A, ATL2, E2F2, AK4, SOX6, OSBPL5, LUZP1, ICMT, TADA2B, LRRC20, PRDM10, SLC30A7, BICD2, NUS1, SNX18, PIK3R3, SMARCA2, LASP1, REEP1, CACNA1H, C2CD2, SLC25A36, LZIC, PHF1, ST3GAL5, SIPA1L1, PLEKHA3, RB1, CBFA2T2, CREB5, CISD3, DEDD, INSYN2B, SFMBT1, STRN3, GPR137B, PTPA, GDA, ZNF521, AFF4, CDC40, QNG1, ZRANB1, NUBP1, LPP, PDE3B, PARP6, AEBP2, PITX1, FAM13A, SIVA1, ZBTB7B, NOCT, KIAA0232, PHLPP2, BAMBI, TBC1D15, HBP1, YAF2, SLC35E2B, ATG16L1, CCDC25, CBX8, AFG1L, SLC41A1, TMEM59, TNKS2, TAOK2, CBFB, NMT2, GRK6, WDR82, MEMO1, KIF3A, MEF2C, KPNA4, ASAP2, SLC29A2, PHACTR4, ZNF202, PPP6C, FBXL3, KPNA5, IGF2BP1, QTMAN, GOLGA8B, FKBP15, ZNF652, CSMD1, KLHL15, SEC63, OTUD4, WDFY3, HOXC4, E2F1, REEP3, BTBD7, DENND10, SLC67A2, KIAA2013, CAMTA2, TANC2, CEP57, DHRS3, CCND1, HS3ST3A1, KCNMB3, ATL3, SNX8, GTF2H1, SCAMP2, G3BP1, CNOT7, TMEM131L, RLIM, LRRC8B, PLEKHA8, MAPK14, MACF1, TP53INP1, ATG7, CUL5, TMEM231, CYBRD1, CMTM4, CXXC4, ARIH2, LRP12, CERCAM, VKORC1L1, TP73, DYRK2, UNC13A, BTG3, MSI2, GNS, CRIPT, CEP120, MORF4L1, GNB1L, SSX2IP, SCN8A, PPARD, THRA, SLC25A6, PACS1, USP47, NEFM, PKNOX1, RASAL2, MYO9A, MEF2D, TNFRSF1B, CHRM5, SPTY2D1, LITAF, L3MBTL3, MIER1, GPD2, TSG101, CD69, STARD4, SUSD6, TMEM167B, EEIG1, MID1IP1, SLC30A5, INSIG1, RBL1, DYRK1A, TBC1D10C, FNBP1L, USP24, KDM2B, CADM2, GMFB, SNIP1, FAM76B, RAB14, ZBTB41, WIPF2, TSPAN18, FHIP2B, ESRP1, MTF1, SLC36A1, CCNJ, ATP6V1B2, NLK, VAMP3, VPS37B, FAM20B, TXLNG, GTF2A1, SEL1L3, NFAT5, CCM2, NCKAP1, CAPN7, NPTN, E2F5, PLXNC1, SMAD7, KCNH5, PATL1, AFTPH, FNDC3B, FAM114A1, SEC24D, MAPRE1, ASXL2, EHBP1, CLCN6, CBLB, CREBZF, UBR5, RUNDC1, TBL1X, PLCB1, GARRE1, PCGF5, LHX6, ZNF644, LYSMD3, ZFAND5, EPB41L5, WNK1, SLMAP, GALNT1, NACC2, RHEBL1, AHRR, IKZF4, SRI, MAPK1, UNK, ZNF469, LCOR, BBX, SLC25A12, MAP3K3, FEM1B, SLC71A1, USP8, TRPS1, MIGA1, GPCPD1, ERMP1, ABHD2, PITPNM2, KLF3, ZNF805, ETV3, SAR1B, SNX27, FAM177A1, BLTP3B, ASB7, RRAGC, BZW1, IBSP, TRIOBP, PDIK1L, MSL1, ADRB1, SOS2, DPP3, CEP350, LRCH2, TGIF1, EIF4G2, KBTBD8, TOR1B, TET1, BICD1, RAB13, SLC40A1, YTHDC1, HIPK2, HNRNPA1, MIGA2, PRKCE, NCEH1, JPT1, S1PR1, PCMTD1, BRD10, TLE4, FYN, SLC35H1, RAPGEF1, NHSL3, SPIRE1, OXR1, ZFPM2, PLEKHM1, COQ10B, SH3KBP1, PLAA, HYCC2, REST, ATXN7, ITFG1, FBXO48, GFPT1, SIK2, NHLH1, SRSF6, ASF1A, MAPK6, ZRANB2, ZBTB6, ADAR, AGFG2, HSPA4L, YIPF6, ACVR1B, RICTOR, FMR1, USP53, LMLN, CDC42BPA, TBC1D8, ROCK2, SPRED1, MAP3K12, NUP35, UBE3C, TBK1, ARL4A, RRM2, PPP1R13L, SNX17, PHLDA1, CNOT6, INTS6, TSKU, SLC2A8, MLLT1, MAP3K11, SAMD4A, ZNF597, ORC2, TRAK2, CCDC71L, GNAQ, PLAGL2, HOOK3, CD164, ZBTB39, ZNF385A, MED13L, CEP55, RCOR3, MAP3K8, ARHGEF10, NPLOC4, BTG1, RNF19A, FBXO8, PSAP, BNIP2, SERP1, TGOLN2, VAPA, OTUD3, MAK16, DAB2, B4GALT2, GOLGA8A, AP3D1, DDIAS, STX18, TRIP11, FZD4, ZBTB7A, ZNF280B, IL1RAP, FOXL2, PTPN4, DYNC1LI2, AJUBA, CDK6, RNF145, NUP37, PTPDC1, RAP2C, IRF2BP2, RAF1, MLLT6, ATXN1, DDHD1, BRD4, EIF2S1, ULK1, UBE2J1, CROT, NDEL1, DDX5, RPS6KA1, DGKE, FARP1, MIER2, HAUS8, FXR1, TTPAL, NHLRC3, BEND3, DNAAF9, CSNK1A1, HIVEP3, SMAD6, PFN1, HIPK3, ACER2, HSPA8, KPNA2, JOSD1, MXD1, DERL2, IQSEC2, TPRG1L, ZFYVE26, ARMC8, TNRC6A, NR1H3, UHMK1, CELSR2, TWF1, ZNF697, ACBD5, ZER1, TMEM50B, PRKAR2A, RALGPS2, SLC31A2, DNAJB6, VEGFA, CSNK1G1, SPTSSA, RAP1B, ADNP, SOX12, MINK1, ETV5, NFIC, CMPK1, NBEAL2, ATP2C1, GMCL1, SCN2A, UBC, SUZ12, MTUS1, CEP170, CALM1, FOXP1, USF3, ZNF217, MOB1B, VPS53, MFSD6, UHRF2, IRF9, AHCTF1, ST3GAL1, LEMD3, MFN1, TSC1, MRTFB, SPEN, ZC3H10, VPS13C, CANT1, DIPK1A, SESN2, CCNT2, VPS37A, PEAK1, EFR3B, IL6ST, PPM1A, STK26, KNTC1, GGA1, SLC33A1, HIPK1, CDC37L1, SMURF2, WEE1, CHMP4B, DNM2, HIF1A, ARL5A, XIAP, PDZD2, PHC3, CASP9, IGF2R, CCDC144A, TRIM3, ID2, CRTC3, PDE4A, LAMP1, LDLR, TMEM64, ANXA7, NSD2, DNAJA2, S1PR2, BCL2L2, MMP24, ZNF772, NCKIPSD, FMNL3, PHAF1, ARID4B, UEVLD, HP1BP3, BMPR2, FNBP4, MED13, TFDP2, SHOC2, PHF12, TMEM168, TNPO2, SNX9, USP44, PCBD2, SLC16A10, CAMK2N1, EIF5A2, FHIP2A, CELF2, FBXW11, ARHGEF3, SPRY4, AEN, ANKRD50, TACC1, PPP3R1, SEC11A, RNF6, RPS6KA3, JARID2, NPAT, RNF11, ALG14, SCUBE3, SETD9, FURIN, MAT2B, ATE1, UBN2, ERO1B, TIMM17A, CHAF1A, EPC1, C15orf61, TROAP, SMURF1, SGK1, KLHL36, ACTR1A, TSC22D2, ANKRD33B, SEMA4B, TOPORS, CYLD, TIMM8B, TENT2, FAF2, SYNCRIP, TENT5C, SEC22A, G2E3, TFCP2L1, NRDC, TESK2, RSRP1, CYB561D1, STK38, FBXO32, ZFAND6, RBM15B, ANO6, LIMD2, BPTF, BTG2, PCDH1, RPS6KA5, TNFRSF12A, GRB10, RBM20, ARL1, CDK13, CSPP1, MBNL1, EVI5, YTHDF3, PCDH11X, CPD, ZNF445, TMEM106B, CEP128, NRIP3, CIT, EPS15, RETREG2, MCM3, SNX12, RAB1A, MKNK2, U2SURP, ITGA6, WBP2, LDLRAD3, DCAF8, ELOVL6, DCAF7, SMARCE1, MALSU1, PON2, DENND4C, GMPR, LIMA1, ADD3, SOCS1, WDR44, KDM6A, UBXN2B, ARRDC3, CEP97, MXI1, TACC2, HPRT1, STXBP5, CCDC152, RYR3, OGA, UBE2Q2, PRKACB, VCF1, DLG5, PARVB, CHST7, TBCEL, KPNA6, PIK3CA, NETO2, AZIN1, CDH24, BAG5, KHDC4, SHTN1, NR2C2, ACVRL1, MIMS1, SLC5A3, MIB1, APBB2, TBX18, NRBF2, EMSY, PFKP
